Paper: PMC10941079
Gene lists read by software from the paper's tables and supplementary files (Rummagene). Names were converted to human gene symbols, whatever the organism studied; row order is not kept.

Column: ol-27-05-14323.nxml-Table_I-Gene_name
Genes (6): BID, EPOR, IFI30, ISG15, PDGFD, XCR1
